Paper: PMC7305218
Source: Rummagene, which extracts columns of genes from supplementary tables. Genes are given as human symbols even where the study used another organism, and not in the table's order.

Column: 41598_2020_Article_66741.nxml--HPV_status
Caption: HPV-negative samples was higher than in HPV-positive cases (3.33 ± 6.04 versus 1.44 ± 3.**2**)  Results of the association between HPV status and tobacco consumption with the status of somatic gene mutation in the OpSCC patientsGenesAny genemutatedCDKN2AFAT1NOTCH1PIK3CATP53
Genes (5): CDKN2A, FAT1, NOTCH1, PIK3CA, TP53
